Paper: PMC3535761
Gene lists read by software from the paper's tables and supplementary files (Rummagene). Names were converted to human gene symbols, whatever the organism studied; row order is not kept.

Column: v1.xml-Table_2-Gene
Genes (6): EFNB1 FGFR3 FGFR2 LMX1B FAM20C TWIST1
